Paper: PMC3744556
Source: Rummagene, which extracts columns of genes from supplementary tables. Genes are given as human symbols even where the study used another organism, and not in the table's order.

Column: pone.0071537.pdf-1-Gene_name
Genes (5): CTNNB1, AR, SP1, SHC1, ABL1

Column: pone.0071537.pdf-2-Gene_name
Genes (15): MDM2, EP300, SMAD3, SRC, GRB2, YWHAZ, PIK3R1, IKBKG, MYC, YWHAQ, BRCA1, HDAC1, CREBBP, SMAD2, TP53
